Paper: PMC12330008
Source: Rummagene, which extracts columns of genes from supplementary tables. Genes are given as human symbols even where the study used another organism, and not in the table's order.

Column: 12909_2025_Article_7657.nxml-Table_5-Factor
Genes (10): ATP5PF, F10, F11, F12, F2, F3, F5, F7, F8, F9
